Paper: PMC13598192
Source: Rummagene, which extracts columns of genes from supplementary tables. Genes are given as human symbols even where the study used another organism, and not in the table's order.

Column: mmc1.pdf-2-Gene_name; mmc4.pdf-54-Gene_name
Genes (40): ABHD17B, ADORA1, ARMC7, ASB4, CEP104, CLDN16, COL19A1, CSPP1, DDX60, DLEC1, EPRS1, ETV5, GCH1, GCLC, GOLPH3L, GPC3, GPM6B, GPR161, HSP90AA1, IGSF21, ITGA8, MEX3C, MRRF, MYO18B, NDUFA12, NISCH, NTF3, OTUD7B, P4HA1, PCOLCE2, PKD1L3, PXDC1, RAB4A, RNF6, SDC2, SLAIN1, SLC22A15, TBC1D20, USP46, ZDHHC3

Column: mmc1.pdf-3-SYNE3; mmc4.pdf-55-SYNE3
Genes (16): AGT, AKNAD1, CCDC141, CMSS1, CNPY1, COPA, FAM222A, GGACT, LEPROTL1, LIAT1, MYBPC1, NBPF1, NCBP3, RIOK3, SAMM50, SLC25A17
